Gene lists read by software from the paper's tables and supplementary files (Rummagene). Names were converted to human gene symbols, whatever the organism studied; row order is not kept.

Genes (2481): AANAT, AASS, ABCA1, ABCA3, ABCA6, ABCA7, ABCC1, ABCC6, ABCD1, ABCE1, ABCG2, ABHD12, ABHD15, ABHD2, ABI1, ABI2, ABL2, ABLIM2, ABTB2, ABTB3, ACAA2, ACACB, ACE, ACER2, ACER3, ACO1, ACOD1, ACOT1, ACOT11, ACOT13, ACOT2, ACOT4, ACOT7, ACOT9, ACP2, ACP3, ACP5, ACP6, ACRBP, ACSL1, ACSL3, ACSL4, ACSL5, ACTR3, ACVR1, ACVR1B, ACVR2B, ACVRL1, ADAM10, ADAM17, ADAM22, ADAM23, ADAM28, ADAM9, ADAMDEC1, ADAMTS10, ADAMTS2, ADAP2, ADAR, ADCY3, ADCY4, ADCY9, ADD3, ADGRD1, ADGRE3, ADGRG1, ADHFE1, ADM, ADM2, ADO, ADORA2B, ADPRH, ADPRS, ADRB2, ADTRP, AEBP1, AFAP1L2, AFF3, AFMID, AGAP1, AGPS, AGRN, AHNAK2, AHR, AHRR, AICDA, AIF1, AIFM2, AIM2, AIMP2, AK4, AK5, AKAP19, AKNA, AKR1A1, ALAS1, ALAS2, ALCAM, ALDH1A1, ALDH1A2, ALDH1L2, ALDH2, ALDH3B1, ALDOA, ALG14, ALG5, ALOX15B, ALOX5, ALPK1, ALPK2, ALPL, ALS2CL, AMDHD1, AMIGO1, AMN, AMOT, AMPD2, AMPD3, AMZ1, ANG, ANK1, ANKK1, ANKRD1, ANKRD22, ANKRD29, ANKRD36, ANKRD50, ANKRD55, ANKZF1, ANPEP, ANXA1, ANXA11, ANXA2, ANXA4, ANXA5, AOAH, AOC1, AOC2, AP1AR, AP1S1, AP2S1, AP3S1, AP3S2, AP5B1, APBB1, APCDD1, APLP2, APOBEC2, APOBEC3A, APOBEC3B, APOC1, APOE, APOL1, APOL2, APOL3, APOL4, APOL6, APOLD1, APOO, APP, AQP3, AQP9, ARAP3, ARF4, ARFGAP3, ARHGAP10, ARHGAP18, ARHGAP22, ARHGAP31, ARHGAP32, ARHGAP44, ARHGAP6, ARHGAP8, ARHGAP9, ARHGEF10, ARHGEF11, ARHGEF18, ARHGEF4, ARHGEF5, ARID3A, ARL15, ARL4A, ARL4C, ARL4D, ARL8A, ARL8B, ARPC5, ARPIN, ARRDC2, ARRDC4, ARSB, ASAH1, ASAP1, ASAP2, ASAP3, ASCC3, ASCL2, ASF1B, ASGR1, ASGR2, ASPDH, ASPH, ASPHD1, ASRGL1, ASTL, ATF3, ATF5, ATG16L2, ATG2A, ATG3, ATOH8, ATOSB, ATOX1, ATP13A3, ATP1B1, ATP1B3, ATP2A2, ATP5MC3, ATP6AP1, ATP6V0B, ATP6V0C, ATP6V0D1, ATP6V0D2, ATP6V1A, ATP6V1B2, ATP6V1C1, ATP6V1D, ATP6V1E1, ATP6V1F, ATP6V1H, ATP7B, ATP8B4, ATP9B, AXIN2, AZIN1, AZU1, B2M, B3GAT1, B3GNT2, B3GNT5, B3GNT8, B4GALT2, B4GALT5, BAALC, BACE2, BACH1, BAD, BAG1, BAIAP2, BAIAP2L2, BAIAP3, BASP1, BATF2, BATF3, BAZ1A, BCAP31, BCAR3, BCAT1, BCL2A1, BCL2L1, BCL2L14, BCL6, BCL7A, BCR, BEND4, BHLHE40, BHLHE41, BID, BIN2, BLOC1S2, BLVRA, BLVRB, BLZF1, BMAL2, BMF, BNC2, BOLA3, BPGM, BPI, BRI3, BRI3BP, BRICD5, BST2, BTG2, BTG3, BUB1, BYSL, C11orf21, C12orf42, C12orf60, C16orf54, C17orf58, C1GALT1C1, C1QA, C1QB, C1QC, C1S, C1orf122, C1orf162, C1orf226, C1orf54, C1orf56, C2, C3, C3AR1, C3orf38, C5AR1, C5AR2, CA12, CA14, CA2, CABLES1, CABP4, CACHD1, CACNA1A, CACNA1F, CACNA1I, CACNA2D2, CACNB1, CADM1, CALCOCO1, CALHM6, CALR, CALU, CAMK2N1, CAMP, CANX, CAPG, CAPN12, CAPN5, CAPZA2, CARD6, CARD9, CARHSP1, CARNS1, CASD1, CASP7, CASS4, CAT, CATSPER1, CAVIN1, CAVIN2, CBR1, CBS, CBX8, CCDC136, CCDC149, CCDC157, CCDC170, CCDC183, CCDC47, CCDC62, CCDC71L, CCDC88A, CCL13, CCL17, CCL19, CCL2, CCL20, CCL22, CCL24, CCL7, CCL8, CCN2, CCNA1, CCND1, CCNYL1, CCR1, CCR2, CCR3, CCR5, CCR9, CCRL2, CCT5, CD101, CD109, CD14, CD151, CD163L1, CD164, CD180, CD1C, CD1D, CD200, CD209, CD244, CD248, CD27, CD274, CD276, CD300A, CD300E, CD300LB, CD300LF, CD302, CD38, CD4, CD40, CD44, CD5, CD58, CD59, CD63, CD68, CD69, CD70, CD79A, CD79B, CD80, CD81, CD82, CD83, CD84, CD9, CD93, CDC14B, CDC25B, CDC42BPG, CDC42EP1, CDC42EP2, CDCP1, CDH23, CDHR1, CDHR2, CDHR3, CDK14, CDK18, CDK4, CDKN1A, CDKN1B, CDKN1C, CDKN2B, CDKN2C, CDS1, CEACAM1, CEACAM4, CEACAM6, CEACAM8, CEBPB, CEBPD, CECR2, CELSR1, CEMIP2, CENPN, CENPW, CEP78, CERKL, CERT1, CES1, CETN2, CETP, CFAP119, CFP, CHAC1, CHI3L1, CHI3L2, CHIT1, CHMP2B, CHMP5, CHN1, CHN2, CHRFAM7A, CHRNE, CHST11, CHST7, CHSY1, CHUK, CIMAP1B, CIRSR, CISH, CKAP4, CKB, CLCF1, CLDN23, CLDND2, CLEC10A, CLEC11A, CLEC12A, CLEC17A, CLEC4A, CLEC4E, CLEC6A, CLEC7A, CLIC1, CLIC4, CLIP1, CLMB, CLMN, CLTA, CLTC, CLTCL1, CMAS, CMKLR1, CMPK2, CMTM4, CMTM6, CMTM8, CMTR1, CNDP2, CNNM3, CNP, CNTLN, CNTNAP2, COA6, COBLL1, COCH, COL11A2, COL19A1, COL23A1, COL4A2, COL4A3, COL5A1, COL5A3, COL6A1, COL8A2, COL9A3, COLEC12, COPRS, CORIN, CORO1C, CORO2B, CORO6, COX17, COX7B, COXFA4L3, CPEB2, CPED1, CPM, CPVL, CREB3L4, CREB5, CREG1, CRIM1, CRIP1, CRISP3, CRISPLD2, CRYBG2, CRYL1, CRYM, CSF1, CSF1R, CSF2, CSF2RB, CSF3R, CST3, CST6, CST7, CSTA, CSTB, CTDSPL, CTNNA1, CTNNBIP1, CTNNBL1, CTSA, CTSB, CTSC, CTSD, CTSF, CTSH, CTSL, CTSW, CTSZ, CTTN, CTTNBP2, CUEDC1, CUX2, CX3CR1, CXCL1, CXCL10, CXCL11, CXCL13, CXCL16, CXCL2, CXCL3, CXCL5, CXCL8, CXCL9, CXCR1, CXCR2, CXCR4, CXCR5, CYB561A3, CYB5R4, CYBB, CYBRD1, CYCS, CYGB, CYP1B1, CYP27A1, CYP27B1, CYP2E1, CYP2J2, CYP2S1, CYREN, CYSLTR1, CYSTM1, DAB2, DAGLA, DAGLB, DAPK1, DBI, DBP, DCHS1, DCST2, DCSTAMP, DCUN1D3, DDAH2, DDB1, DDHD1, DDIT3, DDO, DDX21, DDX60, DDX60L, DEFA1B, DENND2C, DENND5A, DEPDC7, DGAT2, DGKD, DGKH, DHCR24, DHRS13, DHRS2, DHRS9, DHX58, DIRAS1, DLG4, DLG5, DMD, DMXL2, DNAAF11, DNAJA1, DNAJB11, DNAJB13, DNAJB5, DNAJC15, DNAJC25, DNAJC3, DNAJC6, DNASE1L3, DNM3, DNMBP, DNPH1, DOCK3, DOCK4, DOCK7, DOK6, DOK7, DOP1B, DOT1L, DPCD, DPEP2, DPEP3, DPH3, DPP3, DPYSL3, DRAM1, DRAP1, DRC10, DRC2, DRC4, DSC1, DSC2, DTHD1, DTNA, DTX1, DTX3L, DTX4, DUOX1, DUSP10, DUSP5, DUSP6, DUSP8, DYNC1I2, DYNLL1, DYNLT1, DYSF, E2F1, E2F6, EAF1, EAF2, EARS2, EBF1, EBF4, EBI3, ECHDC3, ECM1, EDA, EDN1, EDNRB, EEF1AKMT3, EFCAB12, EFCAB13, EFCAB8, EFNA1, EFR3A, EGR1, EGR2, EHD3, EHD4, EID1, EIF2AK2, EIF2B3, EIF2S1, EIF2S2, EIF4A1, EIF5A, ELAPOR1, ELAPOR2, ELFN1, ELFN2, ELL2, ELOC, EMC2, EMC7, EMILIN1, EML6, EMP1, ENC1, ENDOV, ENO1, ENPP2, ENTHD1, ENTPD1, EOGT, EPAS1, EPB41L1, EPB42, EPDR1, EPHA2, EPHA4, EPHB1, EPHB3, EPHB6, EPS8, EPSTI1, EPX, ERBB2, EREG, ERICH3, ERLIN1, ERP27, ERP44, ERRFI1, ESF1, ESPL1, ETF1, ETNK1, ETS2, ETV7, EVA1C, F13A1, F2RL1, F3, FAAH, FABP3, FABP5, FADS1, FADS3, FAHD2B, FAIM, FAM110B, FAM111B, FAM114A1, FAM117B, FAM124A, FAM135A, FAM13A, FAM153A, FAM161A, FAM209A, FAM20A, FAM20C, FAM216A, FAM229A, FAM234B, FAM241A, FAM43A, FAM89A, FAR2, FAS, FAT4, FAXDC2, FBLN2, FBN2, FBP1, FBXL16, FBXL20, FBXO32, FBXO6, FCER1A, FCER1G, FCER2, FCGR1A, FCGR2B, FCMR, FCN1, FCRL4, FDX1, FECH, FERMT3, FERRY3, FES, FFAR2, FGD2, FGD4, FGD6, FGF9, FGFBP2, FGFR2, FGGY, FGR, FICD, FILIP1L, FKBP15, FKBP1A, FKBP1C, FLNA, FLT1, FLT4, FLVCR2, FMN1, FMNL2, FMO5, FN1, FNDC3B, FNIP2, FOS, FOSL1, FOXO4, FOXP3, FOXRED2, FPR1, FPR2, FRAT1, FRG1, FRMD3, FRMPD3, FRRS1, FRY, FSCN1, FSD1, FSD1L, FSTL1, FTH1, FTL, FUCA2, FUNDC2, FUOM, FUT4, FXYD6, FYN, FZD1, FZD2, FZD5, FZD7, G0S2, G6PC3, G6PD, GABBR1, GADD45B, GADD45G, GAL, GALE, GALNT3, GALNT6, GAPT, GAS2L3, GATM, GBA1, GBP1, GBP2, GBP3, GBP4, GBP5, GCH1, GCNT4, GCSAML, GCSH, GDF15, GDI2, GDPD1, GDPD3, GDPD5, GEM, GET4, GFM1, GFPT2, GGCT, GIMAP8, GJA3, GJB2, GJB6, GK, GK5, GKAP1, GLA, GLB1L2, GLI1, GLIPR1, GLIPR2, GLIS3, GLMP, GLRX, GLRX3, GLS, GLTPD2, GLUL, GLYATL1B, GM2A, GMFB, GMPR, GNAI3, GNAO1, GNB4, GNG5, GNLY, GNMT, GNPDA1, GNS, GON7, GP1BA, GPA33, GPATCH4, GPC4, GPD1L, GPD2, GPNMB, GPR137B, GPR141, GPR146, GPR152, GPR153, GPR160, GPR162, GPR183, GPR27, GPR34, GPR84, GPRASP3, GPSM2, GPX3, GREM1, GREM2, GRIN2C, GRINA, GRN, GRTP1, GSAP, GSDMD, GSDME, GSN, GSR, GSTO1, GTF2IRD1, GTF3C6, GTPBP2, GZMA, H1-0, H2AC18, H2BC18, H2BC21, HAAO, HABP4, HAL, HAMP, HAPLN3, HAVCR1, HAVCR2, HCAR2, HCAR3, HCK, HDAC5, HDHD5, HEBP1, HELZ2, HERC5, HERC6, HESX1, HEXB, HEXIM2, HGD, HGF, HHEX, HIGD1A, HIVEP3, HK2, HK3, HKDC1, HLA-B, HLA-C, HLF, HLX, HM13, HMGA1, HOMER2, HOPX, HOXC4, HP, HPCAL4, HPS5, HRH1, HRH2, HS3ST2, HSD11B1, HSD17B14, HSD3B7, HSP90AA1, HSP90AB1, HSP90B1, HSPA1A, HSPA4, HSPA5, HSPA6, HSPA8, HSPB1, HSPE1, HSPG2, HSPH1, HTR3A, HTR7, HTRA1, HTRA4, HYAL2, HYLS1, HYOU1, ICA1L, ICAM1, ID3, IDH1, IDO1, IER3, IFFO1, IFFO2, IFI16, IFI27, IFI30, IFI35, IFI44, IFI44L, IFI6, IFIH1, IFIT1, IFIT2, IFIT3, IFIT5, IFITM1, IFITM10, IFITM3, IFNAR1, IFNG, IFNGR2, IFT38, IGF2BP3, IGF2R, IGFBP3, IGSF6, IGSF9B, IL10RB, IL11RA, IL12B, IL13RA1, IL15, IL15RA, IL18, IL18BP, IL1B, IL1RN, IL2, IL23A, IL24, IL27, IL31RA, IL36RN, IL3RA, IL4I1, IL6, IL7, IMPA2, IMPDH1, INHBA, INKA2, INPP5D, INSR, IPO4, IQCN, IQGAP2, IQGAP3, IQSEC2, IRAG2, IRAK1, IRAK2, IRF1, IRF2, IRF5, IRF7, IRF8, IRF9, IRS2, ISG15, ISG20, ISOC2, ISYNA1, ITGA4, ITGA7, ITGAM, ITGAX, ITGB8, ITPKB, ITPRIPL2, IZUMO4, JAG1, JAK2, JAKMIP2, JAKMIP3, JAML, JCHAIN, JMJD7-PLA2G4B, JUN, KALRN, KANK2, KARS1, KCNAB3, KCNE1, KCNH3, KCNJ1, KCNJ11, KCNJ15, KCNJ5, KCNMB1, KCNMB4, KCNN4, KCNQ1, KCP, KCTD1, KCTD15, KDELR2, KDM1B, KEL, KIAA0825, KIAA0930, KIAA1614, KIF11, KIF1B, KIF21B, KIF24, KIF26B, KIFC2, KIFC3, KIR2DL1, KIR3DL1, KIR3DL2, KIT, KIZ, KLF10, KLF2, KLF3, KLF5, KLF6, KLF7, KLF8, KLHDC7B, KLHL14, KLHL3, KLHL6, KLRC4, KLRF1, KLRG1, KMO, KPNA2, KPNB1, KREMEN1, KRT1, KRT5, KRT72, KRT73, KRT79, KYAT1, KYNU, L3MBTL4, LACTB, LAG3, LAGE3, LAIR1, LAMA3, LAMA5, LAMB2, LAMB3, LAMP1, LAMP2, LAMP3, LAMTOR3, LAP3, LAPTM4B, LARGE1, LARGE2, LARP4, LBX2, LCN8, LCP2, LDLR, LEPROT, LETM2, LGALS1, LGALS3, LGALS3BP, LGALS9, LGALS9B, LGALS9C, LGMN, LGR4, LGR6, LHFPL2, LIF, LILRA2, LILRA5, LILRA6, LILRB1, LILRB3, LILRB4, LILRB5, LIMCH1, LIMK1, LIMS1, LIN9, LINGO3, LIPA, LIPM, LLGL2, LMBR1L, LMNA, LMNB1, LMO2, LMTK1, LONRF1, LPAR1, LPAR5, LPAR6, LPCAT2, LPL, LRCH4, LRFN4, LRP12, LRP5, LRP8, LRPAP1, LRRC20, LRRC3, LRRC32, LRRC39, LRRC4, LRRC46, LRRC4B, LRRC59, LRRN3, LSP1, LSS, LST1, LTA, LTB4R, LTB4R2, LTBP2, LTF, LTK, LY6E, LY9, LY96, LYN, LYPD3, LYSET, LYZ, M6PR, MACC1, MACROD1, MACROH2A1, MAFB, MAFF, MAGED4, MAGED4B, MAML3, MAN2A2, MAOA, MAP1A, MAP2K6, MAP3K7CL, MAP3K9, MAP4, MAP4K2, MAP4K3, MAP7, MAPK11, MAPK13, MAPK6, MAPK8IP3, MAPRE3, MARCO, MARVELD1, MAST4, MATK, MBNL2, MCEMP1, MCL1, MCM7, MCOLN1, MCOLN3, MCRIP1, MCRIP2, MCTP1, MCU, MDGA1, ME1, ME2, MEF2C, MEGF6, MEGF9, MELTF, MEOX1, MET, METTL1, MEX3B, MFAP5, MFGE8, MFSD12, MFSD2A, MGAT1, MGAT5B, MGLL, MGST1, MGST2, MGST3, MIB2, MICB, MICU1, MINDY1, MITF, MLC1, MLKL, MME, MMP14, MMP19, MMP2, MMP23B, MMP24, MMP7, MMP9, MN1, MNDA, MNMIP1, MOB3B, MOB3C, MOCS1, MORC4, MORN2, MORN3, MOV10, MPDU1, MPP1, MPST, MPZ, MPZL1, MPZL2, MPZL3, MRAS, MRC2, MREG, MRPL13, MRPL14, MRPL15, MRPL27, MRPS28, MRTO4, MS4A14, MS4A4A, MS4A6A, MS4A6E, MSANTD3, MSC, MSR1, MT1A, MT1E, MT1G, MT1H, MT1M, MT1X, MT2A, MTCH2, MTF1, MTHFD1L, MTHFD2, MTHFS, MTMR11, MTSS1, MTSS2, MTURN, MTX2, MUC1, MUC20, MVB12A, MVP, MX1, MX2, MXD3, MXI1, MYCL, MYD88, MYDGF, MYH7B, MYL9, MYLK4, MYO10, MYO15A, MYO1E, MYOF, MYOM1, N4BP1, NABP1, NACC1, NADK, NAGK, NAIP, NAMPT, NANP, NANS, NAPA, NAV1, NBN, NCALD, NCEH1, NCF1, NCF2, NCF4, NCR3, NCS1, NDFIP2, NDRG2, NDUFA9, NDUFAB1, NDUFAF1, NDUFB3, NECTIN2, NECTIN4, NEFH, NEIL1, NEK6, NENF, NEURL3, NEXMIF, NEXN, NFE2L2, NFIA, NFIX, NFKBIA, NFKBIE, NFXL1, NHLRC1, NHS, NHSL1, NHSL2, NIBAN2, NIBAN3, NINJ1, NINJ2, NIPAL2, NIPAL4, NIPSNAP3B, NLN, NLRC5, NLRP1, NLRP12, NLRP3, NMB, NME1, NME8, NMI, NMUR1, NOD1, NOL3, NOL4L, NOP10, NOTCH3, NPC1, NPC2, NPIPB6, NPL, NPR1, NPTX1, NPTXR, NQO1, NR1H3, NR4A1, NR4A2, NRAS, NRBP2, NRCAM, NRG1, NRGN, NRIP3, NRN1L, NRP1, NRP2, NRROS, NSUN7, NT5C2, NT5C3A, NT5DC2, NT5E, NTAN1, NTHL1, NTN5, NUAK1, NUB1, NUCB1, NUDCD1, NUDT14, NUS1, NUTM2G, NXPH4, OAS1, OAS2, OAS3, OASL, OAZ2, OBSCN, OCSTAMP, ODC1, OGFR, OLFM1, OLIG2, OPHN1, OPLAH, OPRL1, OPTN, OR52N4, ORC1, ORM2, ORMDL2, OSBPL10, OSBPL1A, OSGIN1, OSGIN2, OSM, OSTC, OTOA, OTULINL, OXER1, P2RX2, P2RX4, P2RX5, P2RX7, P2RY1, P2RY6, P2RY8, P3H3, P4HA2, P4HB, PACC1, PADI2, PADI4, PAICS, PAK1IP1, PALD1, PANX1, PAPLN, PAPSS1, PAQR7, PARM1, PARP10, PARP11, PARP12, PARP14, PARP9, PARVB, PASK, PATL1, PATL2, PBDC1, PBXIP1, PCDH1, PCDH12, PCDH9, PCGF5, PCK2, PCMT1, PCOLCE, PCSK4, PCSK6, PDCD10, PDCD1LG2, PDE4DIP, PDE7B, PDGFA, PDGFC, PDGFD, PDIA3, PDIA4, PDIA5, PDIA6, PDK2, PDLIM4, PDLIM5, PDLIM7, PDPN, PDSS1, PDXK, PDZD4, PEAK3, PEG10, PELI2, PEPD, PER1, PF4, PFKFB3, PFKP, PGAM1, PGAM4, PGAP1, PGD, PGLYRP1, PHF11, PHLDA1, PHLDA2, PHLDA3, PHLDB1, PHLPP1, PHOSPHO1, PHPT1, PI4K2A, PI4K2B, PIANP, PID1, PIK3AP1, PIK3R1, PIK3R3, PIM1, PIM2, PIM3, PIP5K1B, PIPOX, PIR, PITPNM2, PKD2L1, PKIB, PKM, PLA2G4A, PLA2G4C, PLA2G7, PLAU, PLAUR, PLB1, PLBD1, PLBD2, PLCB2, PLCD1, PLCD3, PLCH2, PLD1, PLD3, PLEK, PLEKHA1, PLEKHA7, PLEKHB2, PLEKHG1, PLEKHG5, PLEKHH2, PLEKHO2, PLGRKT, PLIN2, PLIN3, PLK2, PLLP, PLOD3, PLPP3, PLPP6, PLPPR2, PLSCR1, PLTP, PLVAP, PLXDC1, PLXNA1, PLXNA2, PLXNC1, PML, PMM2, PNKD, PNPLA1, PNPLA7, PNPT1, PODN, POFUT3, POMP, PON2, POU2F2, POU6F1, PPARG, PPARGC1B, PPFIA4, PPIL1, PPM1F, PPM1H, PPM1K, PPM1L, PPP1R14B, PPP1R15A, PPP2R2B, PRC1, PRDM8, PRDX1, PRDX4, PRG4, PRKAG3, PRLR, PROCA1, PROK2, PRR11, PRR29, PRRT1, PRSS21, PRSS23, PRSS36, PRSS53, PRXL2A, PRXL2C, PSAP, PSAT1, PSD3, PSMA3, PSMA4, PSMA5, PSMA6, PSMA7, PSMB1, PSMB10, PSMB2, PSMB5, PSMB6, PSMB7, PSMB8, PSMB9, PSMC1, PSMC2, PSMC3, PSMD1, PSMD11, PSMD14, PSMD8, PSME1, PSME2, PSRC1, PSTPIP2, PTAFR, PTCH1, PTGDR, PTGER2, PTGFRN, PTGR1, PTGS1, PTGS2, PTMS, PTP4A1, PTPN12, PTPRE, PTPRF, PTX3, PUM3, PUS7, PVR, PXDC1, PXN, PYGM, QPCTL, RAB10, RAB13, RAB18, RAB1A, RAB20, RAB37, RAB38, RAB39A, RAB3D, RAB3IL1, RAB42, RAB5IF, RAB7A, RAD51AP1, RAI14, RALA, RALB, RAMP1, RANGRF, RAP1GAP2, RAPGEF2, RARG, RASA4, RASA4B, RASAL1, RASAL2, RASGEF1A, RASGEF1B, RASGRF1, RASGRP2, RASGRP3, RASGRP4, RASSF1, RASSF2, RASSF6, RASSF8, RBBP8, RBCK1, RBKS, RBL2, RBM47, RBMS1, RBMS2, RBP1, RBP7, RCBTB2, RCN1, RDX, REC8, RELB, RELL1, REM2, RENBP, REPS2, RET, REV3L, RFX2, RGCC, RGL1, RGL2, RGMA, RGS1, RGS12, RGS14, RGS16, RGS18, RGS2, RHBDF2, RHEB, RHOC, RHOQ, RHOU, RIGI, RILP, RILPL2, RIMBP2, RIMBP3C, RIN1, RIN2, RIN3, RIPK2, RIPOR2, RIT1, RMDN3, RMI2, RNASE1, RNASE2, RNASE6, RNF125, RNF13, RNF130, RNF144B, RNF166, RNF19B, RNF213, RNF217, RNF24, RNF39, RNF44, RNFT2, RNH1, ROBO1, RORC, RP2, RPF2, RPGRIP1, RPN1, RPS6KA2, RRAGC, RRAGD, RRBP1, RRP1, RRP12, RSAD2, RSRC1, RTCB, RTN1, RTN2, RTN4, RTP4, RUBCNL, RUMY1, RUMY2, RUNX1, RUSC2, S100A11, S100A12, S100A4, S100P, S1PR4, S1PR5, SAMD12, SAMD3, SAMD4A, SAMD9, SAMD9L, SAP30, SAT1, SAV1, SBNO2, SCARB2, SCARF1, SCARF2, SCCPDH, SCD, SCFD1, SCIMP, SCIN, SCN3A, SCN4A, SCNN1A, SCO2, SCPEP1, SDC2, SDC3, SDC4, SDCBP, SDF2L1, SDHB, SDK1, SDK2, SDS, SDSL, SEC14L2, SEC61A1, SEC61B, SEC61G, SECTM1, SELENON, SELENOP, SELENOS, SEMA3C, SEMA4A, SEMA4B, SEMA4C, SEMA4G, SEMA6C, SERPINB2, SERPINE1, SERPINF1, SERPINF2, SERPING1, SERTAD1, SESN3, SGCD, SGK1, SGSM1, SGTB, SH2D2A, SH2D3A, SH3BGRL3, SH3BP4, SH3BP5, SH3PXD2B, SHB, SHF, SHFL, SHOX2, SIGIRR, SIGLEC1, SIGLEC12, SIGLEC14, SIGLEC15, SIGLEC6, SIGLEC9, SIPA1L2, SIRPA, SIRPB2, SIRT4, SLAMF7, SLAMF8, SLAMF9, SLC11A1, SLC12A3, SLC12A8, SLC14A1, SLC15A3, SLC16A10, SLC16A11, SLC16A3, SLC17A5, SLC19A1, SLC1A2, SLC1A3, SLC1A4, SLC1A5, SLC1A7, SLC22A1, SLC22A23, SLC24A3, SLC25A13, SLC25A24, SLC25A34, SLC25A43, SLC26A11, SLC27A3, SLC28A3, SLC29A3, SLC2A6, SLC30A1, SLC31A1, SLC31A2, SLC35B1, SLC35E4, SLC36A1, SLC38A6, SLC39A1, SLC39A11, SLC39A8, SLC3A2, SLC41A2, SLC43A3, SLC46A1, SLC46A2, SLC49A3, SLC49A4, SLC4A4, SLC4A7, SLC52A2, SLC66A1, SLC6A12, SLC6A6, SLC6A8, SLC7A11, SLC7A5, SLC7A7, SLC9A3, SLCO2B1, SLFN14, SLIRP, SMAD6, SMAGP, SMCO4, SMIM10L2A, SMIM3, SMIM30, SMPDL3A, SMS, SMTNL1, SNED1, SNN, SNRPG, SNTB1, SNX10, SNX12, SNX21, SNX24, SNX8, SNX9, SOAT1, SOCS1, SOCS2, SOCS3, SOD2, SORBS3, SORL1, SORT1, SP100, SP110, SPART, SPATA6L, SPATC1L, SPATS2L, SPCS2, SPHK1, SPINK1, SPINT1, SPIRE1, SPIRE2, SPNS3, SPOCD1, SPON2, SPP1, SPPL2A, SPR, SPRED1, SPRED2, SPRY2, SPSB1, SPTBN1, SPTBN4, SQOR, SRC, SREBF1, SRFBP1, SSB, SSBP2, SSTR2, ST14, ST18, ST3GAL5, ST8SIA1, ST8SIA4, STAB1, STAC, STARD3NL, STARD8, STAT1, STAT2, STAT3, STEAP3, STEAP4, STIP1, STK3, STK38, STK38L, STK40, STKLD1, STMN3, STOM, STRIP2, STT3A, STX11, STX3, STX4, STXBP5, SUCNR1, SULT1A4, SULT1C2, SYCP2, SYNGAP1, SYP, SYTL1, SYTL3, TAF13, TAF4B, TAL1, TALDO1, TAMALIN, TANK, TAP1, TAP2, TAPBP, TARS1, TBC1D1, TBC1D10C, TBC1D2, TBC1D30, TBCA, TBK1, TBL1X, TBXAS1, TCAF2, TCEA3, TCEAL9, TCF7L1, TCF7L2, TCIRG1, TCN2, TCP11L2, TDP2, TDRD3, TDRD6, TDRD7, TDRD9, TEAD2, TENM1, TESC, TET1, TFCP2L1, TFEC, TFG, TFPI, TFR2, TFRC, TGFBR3, TGM2, TGM3, THBD, THBS1, THOC7, THSD1, TICAM1, TIE1, TIGAR, TIGD3, TIMD4, TIMM10, TIMM17A, TIMM8B, TIMP2, TIMP3, TIPARP, TIPE2, TJP2, TJP3, TK2, TKTL1, TLE1, TLE2, TLN2, TLNRD1, TLR2, TLR3, TLR4, TLR5, TLR6, TLR7, TM4SF1, TM4SF19, TM6SF1, TMBIM1, TMC4, TMC6, TMC8, TMED9, TMEM106A, TMEM107, TMEM121B, TMEM126A, TMEM132A, TMEM135, TMEM138, TMEM140, TMEM144, TMEM150B, TMEM154, TMEM158, TMEM163, TMEM169, TMEM170B, TMEM176A, TMEM176B, TMEM185B, TMEM200A, TMEM204, TMEM208, TMEM217, TMEM236, TMEM255A, TMEM38B, TMEM39B, TMEM44, TMEM45B, TMEM51, TMEM53, TMEM63C, TMEM70, TMEM71, TMEM86A, TMIGD3, TMSB10, TMT1A, TMT1B, TMTC1, TMX1, TNF, TNFAIP2, TNFAIP6, TNFRSF10C, TNFRSF11A, TNFRSF12A, TNFRSF13C, TNFRSF21, TNFRSF4, TNFRSF8, TNFRSF9, TNFSF10, TNFSF13B, TNFSF14, TNFSF15, TNIP3, TNNI2, TNNT1, TNNT2, TNNT3, TNS3, TNXB, TOB1, TOGARAM2, TOMM40, TOP2A, TOR1B, TPCN1, TPCN2, TPM2, TPM3, TPM4, TPMT, TPPP, TPRA1, TPSAB1, TRAF2, TRAF3IP3, TRAFD1, TRAM1, TRAM2, TRANK1, TREM1, TRERF1, TREX1, TRIB1, TRIB2, TRIM14, TRIM2, TRIM21, TRIM22, TRIM25, TRIM47, TRIM5, TRIM69, TRIM7, TRIM73, TRIM74, TRIP4, TRIP6, TRMT5, TRPC1, TRPS1, TRPV1, TRPV2, TRPV4, TSC22D3, TSPAN14, TSPAN15, TSPAN18, TSPAN3, TSPAN32, TSPAN33, TSPO2, TST, TTC16, TTC7B, TTC9, TTLL1, TTLL3, TTLL4, TTYH2, TTYH3, TUBA1B, TUBA1C, TUBB, TUBB1, TUBB2A, TUBB2B, TUBB4A, TUBB4B, TUBB6, TUBG1, TXN, TXNDC17, TXNRD1, TYMP, UACA, UBASH3B, UBC, UBE2D1, UBE2E1, UBE2E2, UBE2J1, UBE2L6, UBE2S, UBE2Z, UBQLNL, UBTD1, UBTD2, UBXN11, UCHL1, UEVLD, UGCG, UGDH, UGGT2, UGP2, ULK1, UNC119, UNC13B, UNC93B1, UPP1, UQCC2, USO1, USP13, USP18, USP53, USP6NL, UTP18, UTS2, VAC14, VAMP1, VAMP5, VASP, VAT1, VCAN, VCP, VDAC1, VDR, VEGFA, VENTX, VIM, VIPR1, VMO1, VNN1, VNN2, VPS26A, VPS37C, VSIG1, VSIG10, VSIG10L, VSIG4, VSIR, VWA5A, VWCE, VXN, WARS1, WASF1, WDFY1, WDFY2, WDR12, WDR17, WDR54, WHRN, WNT1, WNT10B, WNT2B, WNT7A, WSB2, XAF1, XYLT1, YPEL1, YPEL3, YPEL4, YWHAE, YWHAG, ZBP1, ZBTB16, ZBTB18, ZBTB46, ZBTB7C, ZC3H12A, ZC3H12C, ZC3HAV1L, ZCCHC2, ZDHHC11, ZDHHC11B, ZDHHC23, ZFHX3, ZFP30, ZFP36L2, ZFPM1, ZFYVE16, ZHX3, ZMIZ1, ZMPSTE24, ZMYND10, ZMYND15, ZNF250, ZNF257, ZNF267, ZNF345, ZNF365, ZNF366, ZNF418, ZNF425, ZNF438, ZNF442, ZNF467, ZNF491, ZNF503, ZNF516, ZNF540, ZNF609, ZNF652, ZNF697, ZNF703, ZNF704, ZNF80, ZNF831, ZNF860, ZNF862, ZNFX1, ZNRF1
Column: Table_6.xlsx-sh_vil_vs_ch_nil_LogFC0_58-ch_nil
Caption: and 287 were unique to infection with CHR strains (159 down- and 128 upregulated) (**Table S6**)  Click here for additional data file

Paper: PMC8453012 (part 1 of 3)
